Source: Rummagene, which extracts columns of genes from supplementary tables. Genes are given as human symbols even where the study used another organism, and not in the table's order.

Genes (28): APOBEC3H, BST2, CCL2, CD74, CXCL10, GPR65, HERC5, IFIT1, IRF1, IRF7, ISG15, ISG20, MX1, NLRC5, PSMB8, PSMB9, PTGES, RIGI, S100A4, SAMD9L, SECTM1, SP140, STAT2, STING1, TES, TRIM21, XAF1, ZC3HAV1
Column: 12974_2023_2729_MOESM2_ESM.docx-0-Gene_Symbol
Caption: differentially expressed (DE) in BG of VEH/SIV RMs. Out of these, we successfully annotated 10**2**  Additional file 2: Table S1. List of key immune response genes found to be upregulated exclusively in BG of VEH/SIV compared to uninfected control RMs. Table S2. List of downregulated genes in BG of VEH/SIV compared to uninfected control RMs. Table S3. List of upregulated genes in BG of THC/SIV compared to uninfected control RMs. Table S4. List of downregulated genes in BG of THC/SIV compared to control RMs. Table S5. IFN-induced and immune response genes in BG of VEH/SIV and THC/SIV relative to uninfected RMs. Table S6. A List of upregulated and unique genes in basal ganglia of THC/SIV compared to VEH/SIV RMs. B List of downregulated and unique genes in basal ganglia of THC/SIV compared to VEH/SIV RMs

Genes (33): CALB1, CCKBR, CDH9, CMTM8, CNIH3, DDC, EIF4E1B, FEZF2, FFAR4, GABRA5, GDA, GLRA2, GRP, HTR3A, KCNB2, MGAT4C, NPAS4, NPY1R, NR4A3, NXNL2, NXPH4, OLFM4, PAH, RAPGEF4, RBP4, SLC22A8, SNCA, SSTR2, SSTR4, TMEFF2, TOX3, UNC13C, ZDHHC23
Column: 12974_2023_2729_MOESM2_ESM.docx-1-Gene_Symbol

Genes (30): ACHE, ADCY4, CAVIN3, CDKN2A, COL15A1, DDX60, FGR, GPRC5D, ICAM3, NOS3, PKN3, PLAAT2, PML, PRSS36, RHBDF1, SCARF1, ST6GALNAC1, TGM2, TK1, TMEM106A, TMEM114, TMEM156, TMPRSS2, TMPRSS9, TNFSF10, TRIM22, TRIM5, TRIM56, WFS1, XAF1
Column: 12974_2023_2729_MOESM2_ESM.docx-2-Gene_Symbol

Genes (35): ADD3, ANGPT1, ANOS1, CNTN1, CSMD3, CTNNA3, DPYD, FAT4, FEM1B, HDAC9, LMBRD2, LRP1B, MANEA, MND1, MT-ATP8, MT-ND4L, MTURN, NR3C1, NRIP1, PCSK1, PLA2G4A, PRSS12, PTPRK, RAB23, RASA2, SEMA3E, SLC38A2, SLC5A3, SLC7A11, SLIT2, SMAD9, SYT14, TAB3, TCF4, UNC13C
Column: 12974_2023_2729_MOESM2_ESM.docx-3-Gene_Symbol

Genes (21): APOBEC3F, B2M, BTN3A1, BTN3A3, CCDC69, DHX58, HELZ2, HERC6, IFI44, IFI44L, IFI6, IFIH1, IFIT3, IRX1, OAS2, PARP9, RNF213, STAT1, TRIM14, TRIM25, VCAM1
Column: 12974_2023_2729_MOESM2_ESM.docx-4-Gene_Symbol

Genes (13): CARTPT, CRYM, ERN2, GLRA2, GRP, IRX6, PDE11A, RBP4, SLC34A2, SLC7A4, TAC3, TAF7L, TH
Column: 12974_2023_2729_MOESM2_ESM.docx-5-Gene_Symbol

Genes (68): AADAC, ADAMTS5, ADH7, ANXA8, ARG1, CCDC69, CLDN17, CLIC5, CRCT1, CRNN, CRYBG2, CSRP3, CWH43, DSG1, DSG3, DUOXA1, EGF, EMP1, FDCSP, FGFBP1, FOLR1, FOXE1, FREM2, GABRP, GJB6, GSG1, HMCN1, HPSE2, IL36A, KIF24, KITLG, KLK12, KRT15, KRT16, KRT23, KRT24, KRT4, KRT5, KRT6A, KRT76, KRT78, KRT80, KRTDAP, LIPN, LTBP2, MT4, MUC20, MYH2, MYL1, NKX3-1, PHLDB2, PITX2, RNF222, SACK1C, SCEL, SERPINB11, SERPINB2, SLC6A14, SLC6A4, SPINK5, SPINK7, SPRR1A, THEMIS, TMPRSS11A, TMPRSS11E, TNFRSF19, TNNT3, ZKSCAN8
Column: 12974_2023_2729_MOESM2_ESM.docx-6-Gene_Symbol

Paper: PMC9993397
